Source: Rummagene, which extracts columns of genes from supplementary tables. Genes are given as human symbols even where the study used another organism, and not in the table's order.

Genes (5): CYP1A2, OTC, CPS1, GAPDH, ALDH2
Column: main.nxml--Genes
Caption: by Oligo 7 primer analysis software (Table 1). Thermal cycle conditions were shown in **Table 2**  Thermal cycle conditionsCPS1DenaturationAnnealingExtensionOTCCYP1A2ALDH2

Paper: PMC10654145
